Gene lists read by software from the paper's tables and supplementary files (Rummagene). Names were converted to human gene symbols, whatever the organism studied; row order is not kept.

Genes (49): TMEM98 MED21 WNT8A DAGLB SDC4 HAPLN2 SH2B3 ANGPTL6 COPS3 FRMD7 TTC1 GALNTL5 MTFMT MTO1 RORA NLE1 RPL36 HEBP2 ALDOA BORCS6 TTLL13 DRC2 QSER1 GXYLT2 ACER3 TNFRSF12A TRIM15 SYCE2 SLC6A1 COQ10A GLG1 FMN2 STX4 TNFRSF10B NOL6 EXOSC2 RND1 ZNF675 GIT2 DHTKD1 CWC25 FES LUZP1 AURKB AP1S3 C6orf141 SPATS2L KAT8 FCHO2
Column: biomolecules-11-01193.nxml--Gene_Symbol
Caption: putative transcription factor, we identified potential target genes using the GSEA Molecular Signature Database (**Table 4**)  List of predicted ZNF433 target genes identified using the GSEA Molecular Signature Database. These are genes containing one or more binding sites for UniProt: Q8N7K0 (ZNF433) in their promoter regions (TSS −1000, +100 bp) as identified by GTRD version 20.06 ChIP-seq harmonizationACER3ALDOAANGPTL6AP1S3ASS1P5AURKBBORCS6C6orf141CCDC65COPS3COQ10ACROCCP3CWC25CYP1B1-AS1DAGLBDHTKD1EXOSC2FABP5P3FCHO2FESFMN2FRMD7GALNTL5GIT2GLG1GPR1-ASGXYLT2HAPLN2HEBP2KAT8LINC01235LINC01641LUZP1MED21MTFMTMTND1P14MTO1NLE1NOL6NUCB1-AS1OR1X5PQSER1RN7SL93PRND1RNU6-1003PRNU6-166PRORARPL32P27RPL36RRN3P1SDC4SH2B3SLC6A1SNHG30SPATS2LSTX4SYCE2TMEM98TNFRSF10BTNFRSF12ATRAV15TRIM15TTC1TTLL13PWNT8AZNF675

Paper: PMC8392881
